Source: Rummagene, which extracts columns of genes from supplementary tables. Genes are given as human symbols even where the study used another organism, and not in the table's order.

Genes (148): ACKR2, APOE, APP, ARHGAP21, BAX, BCL6, C5, CAMP, CCR2, CD14, CD28, CD40, CD40LG, CD44, CEBPB, CHUK, CNOT7, CREBBP, CSF1, CSF2, CSF3, DNASE2, DOCK8, DUSP1, EBI3, EIF2AK2, ETS1, F2, FADD, FAS, FZD9, HMOX1, ID2, ID3, IFNA2, IFNA4, IFNAR1, IFNB1, IFNG, IFNL1, IKBKB, IKBKE, IKBKG, IL10, IL10RA, IL12A, IL12B, IL13, IL15, IL17A, IL17RA, IL18, IL1A, IL1B, IL1RN, IL2, IL21, IL27, IL3, IL4, IL5, IL6, IL6R, IL7, IRAK4, IRF1, IRF2, IRF3, IRF4, IRF5, IRF7, IRF8, IRF9, ITK, JAK1, JAK2, KLF2, KRAS, KRT17, LEP, MAP3K7, MAPK1, MAPK9, MAVS, MOG, MSR1, MYD88, NFATC2, NFKB1, NFKBIA, NKX2-3, NOD2, NOS2, NR3C1, OSM, PAF1, PARP1, PARP9, PRL, PROC, PTGER4, RELA, RIGI, RIPK2, S100A8, SAMSN1, SASH1, SATB1, SMARCA4, SOCS1, SOCS3, SPI1, STAT1, STAT2, STAT3, STAT4, STAT5A, STAT6, STING1, TAB1, TBK1, TGFB1, TGM2, TICAM1, TIRAP, TLR2, TLR3, TLR4, TLR5, TLR7, TLR9, TNF, TNFRSF1A, TNFRSF1B, TNFSF10, TNFSF11, TNFSF12, TNK1, TP53, TRADD, TRAF6, TREM1, TRIM24, TRPV4, TYROBP, USP18, VIP, VIPR1
Column: ppat.1006155.s012.xlsx-Fig_1B_heat_map_data-IPA_Upstream_regulators_USR_up-regulated_genes_in_feet_at_the_indicated_times_post_infection; ppat.1006155.s012.xlsx-Feet_USR_day_2_Fig_1B-IPA_Upstream_regulators_USR_up-regulated_genes_in_feet_day_2; ppat.1006155.s012.xlsx-Feet_USR_day_7_Fig_1B-IPA_Upstream_regulators_USR_up-regulated_genes_in_feet_day_7; ppat.1006155.s012.xlsx-Feet_USR_day_30_feet_Fig_1B-IPA_Upstream_regulators_USR_up-regulated_genes_in_feet_day_30
Caption: mean fold change (Fig 1A). These 247 shared genes (fold change >2, FPKM>1, q<0.01, **S3 Table**)  Gene lists from the bioinformatics analyses.The gene lists for Fig 1A (the 247 shared genes), Fig 1B, 1D and 1F are provided.(XLSX)  Click here for additional data file

Genes (137): ACKR2, APP, ARHGAP21, CCL5, CCR2, CD14, CD28, CD40, CD40LG, CD44, CDKN2A, CEBPB, CHUK, CREBBP, CRKL, CSF1, CSF2, DNASE2, DOCK8, DUSP1, EIF2AK2, FADD, FAS, FZD9, GAPDH, IFNA10, IFNA14, IFNA16, IFNA17, IFNA2, IFNA21, IFNA4, IFNA5, IFNA6, IFNA7, IFNA8, IFNAR1, IFNAR2, IFNB1, IFNE, IFNG, IFNK, IFNL1, IKBKB, IKBKE, IKBKG, IL10, IL10RA, IL12A, IL12B, IL13, IL15, IL17A, IL18, IL1A, IL1B, IL1RN, IL2, IL27, IL4, IL6, IL7, IRAK4, IRF1, IRF2, IRF3, IRF4, IRF5, IRF7, IRF8, IRF9, ITK, JAK1, JAK2, MAP2K3, MAP2K6, MAP3K7, MAPK1, MAPK9, MAPKAPK2, MAVS, MET, MOG, MYD88, NCOA2, NFATC2, NFKB1, NFKBIA, NKX2-3, NOS2, NR3C1, OSM, PAF1, PARP1, PARP9, PLK2, PLK4, PPP2CA, PRL, PTGER4, PTPRJ, RELA, RIGI, SAMSN1, SASH1, SOCS1, SOCS3, SPI1, STAT1, STAT2, STAT3, STAT4, STAT5A, STAT6, STING1, TAB1, TAC1, TBK1, TGFB1, TGM2, TICAM1, TIRAP, TLR2, TLR3, TLR4, TLR7, TLR9, TNF, TNFSF10, TNFSF11, TNK1, TP53, TREM1, TRIM21, TRIM24, USP18, WNT5A
Column: ppat.1006155.s012.xlsx-Fig_1F_heat_map_data-Unnamed_0

Paper: PMC5312928
